Gene lists read by software from the paper's tables and supplementary files (Rummagene). Names were converted to human gene symbols, whatever the organism studied; row order is not kept.

Genes (126): A4GALT, ACO2, ACR, ADM2, ADSL, ALG12, ARFGAP3, ARHGAP8, ARSA, ATP5MGL, ATXN10, BIK, BRD1, CCDC134, CDPF1, CELSR1, CENPM, CERK, CHADL, CHKB, CIMAP1B, CPT1B, CRELD2, CSDC2, CYB5R3, CYP2D6, DENND6B, DESI1, DNAJB7, EFCAB6, ENTHD1, EP300, FBLN1, GRAMD4, GRAP2, GTSE1, HDAC10, IL17REL, KIAA0930, KLHDC7B, L3MBTL2, LMF2, MAPK11, MAPK12, MAPK8IP2, MCAT, MCHR1, MEI1, MIOX, MLC1, MOV10L1, MPPED1, MRTFA, NAGA, NCAPH2, NDUFA6, NFAM1, NUP50, PACSIN2, PANX2, PARVB, PARVG, PHETA2, PHF21B, PHF5A, PIM3, PKDREJ, PLXNB2, PMM1, PNPLA3, PNPLA5, POLDIP3, POLR3H, PPARA, PPP6R2, PRR5, PRR5-ARHGAP8, RABL2B, RANGAP1, RBX1, RIBC2, RRP7A, RTL6, SACK1F, SAMM50, SBF1, SCO2, SCUBE1, SEPTIN3, SERHL2, SGSM3, SHANK3, SHISA8, SHISAL1, SIRAL2, SLC25A17, SMC1B, SMDT1, SNU13, SREBF2, ST13, SULT4A1, SYCE3, TAFA5, TBC1D22A, TCF20, TEF, TNFRSF13C, TNRC6B, TOB2, TRABD, TRMU, TSPO, TTC38, TTLL1, TTLL12, TTLL8, TUBGCP6, TYMP, UPK3A, WBP2NL, WNT7B, XPNPEP3, XRCC6, ZBED4, ZC3H7B
Column: pone.0253859.s001.xlsx-Sheet_4-HI_gene_name; pone.0253859.s001.xlsx-Sheet_4-HGNC_symbol
Caption: oligo-array designed to interrogate 22q12.3-qter by Oxford Gene Technology (Oxford, UK) Sheet 1 in **S1 File**  Sheet 1.114 PMS-associated deletions positions detected by microarray. Sheet 2. hg19. 91 patient deletions. Deletions converted from hg18 to hg19 using the UCSC LiftOver tool [31]. Only 82 out of a total of 91 converted cases had available phenotypic information. Sheet 3. Clinical phenotype for 81 patients. Sheet 4. TAD analysis for 81 patients. Grey indicates genes that are candidates but fall within the deletion region; yellow indicates position effect candidates that are outside the deletion. Sheet 5. qRT-PCR summary of expression. P1-P5 represent the five individuals with PMS chosen for this study, and C1-C2 represent the two controls used for qRT-PCR experiments. Sheet 6. p-values for Biolog plates PM-M1, PM-TRP, PM-M5, and PM-M7. p-values for all five individuals with PMS with significant values highlighted in pink. Only wells with significant differences as compared to controls are selectively shown here.(XLSX)  Click here for additional data file

Genes (118): A4GALT, ACO2, ACR, ADM2, ADSL, ALG12, ARFGAP3, ARHGAP8, ARSA, ATP5MGL, ATXN10, BIK, BRD1, CCDC134, CDPF1, CELSR1, CENPM, CERK, CHADL, CHKB, CIMAP1B, CPT1B, CRELD2, CSDC2, CYB5R3, DENND6B, DESI1, DNAJB7, EFCAB6, ENTHD1, EP300, FBLN1, GRAMD4, GRAP2, GTSE1, HDAC10, IL17REL, KIAA0930, KLHDC7B, L3MBTL2, LMF2, MAPK11, MAPK12, MAPK8IP2, MCAT, MCHR1, MEI1, MIOX, MLC1, MOV10L1, MPPED1, MRTFA, NAGA, NCAPH2, NFAM1, NUP50, PACSIN2, PANX2, PARVB, PARVG, PHF21B, PHF5A, PIM3, PKDREJ, PLXNB2, PMM1, PNPLA3, PNPLA5, POLDIP3, POLR3H, PPARA, PPP6R2, PRR5, PRR5-ARHGAP8, RANGAP1, RBX1, RIBC2, RRP7A, RTL6, SACK1F, SAMM50, SBF1, SCUBE1, SEPTIN3, SERHL2, SGSM3, SHANK3, SHISA8, SHISAL1, SIRAL2, SLC25A17, SMC1B, SNU13, SREBF2, ST13, SULT4A1, SYCE3, TAFA5, TBC1D22A, TEF, TNRC6B, TOB2, TRABD, TRMU, TSPO, TTC38, TTLL1, TTLL12, TTLL8, TUBGCP6, TYMP, UPK3A, WBP2NL, WNT7B, XPNPEP3, XRCC6, ZBED4, ZC3H7B
Column: pone.0253859.s001.xlsx-Sheet_4-HI_ensembl_gene_ID

Paper: PMC8259982
